Paper: PMC8410054
Gene lists read by software from the paper's tables and supplementary files (Rummagene). Names were converted to human gene symbols, whatever the organism studied; row order is not kept.

Column: jciinsight-6-146863-s136.xlsx-common_hyperoxia_genes-Figure_7_Genes_commonly_regulated_in_response_to_hyperoxia
Caption: Supplemental Table 2
Genes (225): A2M, ACOXL, ACTC1, ADAM23, ADAMTS14, ADAMTS7, ADCY8, ADRA1D, AGT, ALDH1A1, ALDH3A1, ANK2, ANKLE1, ANO1, ANXA8, APBA2, APLNR, AQP4, ARSI, ASPM, ASTN2, ASZ1, ATP13A3, ATP6V0D2, BMP6, BUB1B, C1QTNF3, CACNA1G, CCDC3, CCDC42, CCDC8, CCNB1, CCR1, CD248, CD33, CD55, CD68, CDCA2, CDH4, CDKN1A, CDKN2C, CDKN3, CENPA, CENPE, CENPF, CHODL, CHST4, CHST8, CIDEC, CKMT2, CLCA1, CLEC5A, CLEC6A, CLIP4, CNTFR, COL17A1, COL24A1, COL2A1, COL4A3, COL6A2, CRABP1, CTSS, CXCL17, DAPK2, DBN1, DCX, DGKB, DISC1, DLK1, DTL, EDA2R, EFNB3, EFS, ENPP1, ENPP3, EPHX1, ESPL1, EYA2, F13A1, FAM124B, FAM161A, FAM216B, FAM81A, FBLN2, FERMT1, FEZ1, FNDC1, GABRP, GALNT16, GAS2L3, GDA, GDF10, GDF6, GDPD2, GGACT, GLP1R, GPIHBP1, GPNMB, GPR4, GZMA, H1-10, HAPLN1, HP, HS3ST3A1, HSD11B2, IGF1, INHBA, IQGAP3, ISLR, ITIH4, ITIH5, KCNJ15, KCNK3, KCNQ4, KCP, KIF26A, KIT, KLHDC7A, LAMB3, LCN2, LGALS3, LINGO1, LRRC15, LRRC4B, LRRN1, LRRN2, MAPK10, MARCO, MAT1A, MB, MDK, MEX3A, MFAP2, MKI67, MS4A7, MSI1, MSR1, MTSS2, MYBPC3, MYBPHL, MYH6, MYL3, MYL4, MYL7, NELL1, NPPA, NR1D1, NRXN1, NTN1, NTNG2, NUP210, OAS2, OLR1, OTOF, PCSK6, PDGFRA, PDLIM3, PHACTR3, PIF1, PIGR, PIWIL4, PKHD1, PLET1, PLK1, PON1, PPBP, PRAG1, PRDM8, PRSS35, PTPN5, RBFOX1, REG3G, RHOU, RNF152, RSPO4, RTL3, SCARA3, SCN8A, SCNN1A, SDK2, SEMA3A, SEMA6C, SERINC2, SEZ6L, SGCG, SLC25A42, SLC39A2, SLC44A4, SLC66A3, SLC6A2, SLITRK6, SMTN, SNTN, SPINK5, SPON2, SPP1, SSC5D, ST6GALNAC5, STAG3, STEAP4, STX11, SVIP, TBC1D2, TCAP, TCF15, TCF21, TENM4, TGFBI, TIAM2, TIMP3, TMEM255A, TNFRSF25, TNNT2, TNXB, TOP2A, TPPP, TREM2, TRIM67, TRO, TROAP, TSPAN1, TSPO2, VILL, WFDC3, ZMAT3
